Paper: PMC3766266 (part 39 of 105)
Gene lists read by software from the paper's tables and supplementary files (Rummagene). Names were converted to human gene symbols, whatever the organism studied; row order is not kept.

Column: 1476-4598-12-70-S6.xlsx-c2_all_v3_1_symbols_7ARACNE_FAe-Unnamed_68
Genes (1397): ABCA2, ABCA5, ABCA7, ABCG1, ABHD8, ABLIM1, ABRAXAS2, ACAA1, ACACB, ACADM, ACADVL, ACE, ACER3, ACOX1, ACOX2, ACP1, ACSL3, ACSL4, ACSM5, ACTA2, ACTG1, ACTN1, ACTR10, ACTR2, ACVR2B, ADAM15, ADAM19, ADCYAP1R1, ADD1, ADK, ADM, AEBP1, AGO2, AGTR1, AHNAK2, AHSA1, AIDA, AK5, AKAP5, AKAP8L, AKT1, ALDH1A3, ALDH3A2, ALDH4A1, ALDH5A1, ALDH6A1, ALDH7A1, ALG2, ALX1, ALX3, AMBN, AMFR, ANAPC11, ANAPC4, ANGPTL1, ANKHD1, ANKRD1, ANKRD11, ANP32E, ANPEP, ANXA1, ANXA4, AOX1, AP4M1, AP4S1, APAF1, APBB1, APC, APOBEC1, APOC4, APOE, APP, APRT, ARAP2, ARFGEF3, ARHGAP1, ARHGAP18, ARHGDIA, ARHGEF1, ARHGEF37, ARID3A, ARID4B, ARK2N, ARMCX2, ARSB, ARX, AS3MT, ASAP2, ASB6, ASCL1, ASF1B, ASIC2, ASRGL1, ATAD2, ATF3, ATF4, ATG4C, ATM, ATP11C, ATP1B1, ATP2A3, ATP2B1, ATP5F1B, ATP5IF1, ATP5MC2, ATP6AP2, ATP6V0A1, ATP6V1C1, ATP6V1G3, ATP8B1, ATP9A, AURKB, AUTS2, AXIN2, AZGP1, B2M, B3GALNT1, B3GALT4, B3GNT2, B4GALT4, BAAT, BAG1, BASP1, BAX, BCAM, BCL2L10, BCL2L11, BCL6B, BCLAF1, BCORL1, BCS1L, BHLHE40, BIRC2, BLNK, BLVRA, BMP6, BPI, BRAF, BRD3, BRF2, BRINP2, BST2, BTAF1, BTBD2, BUB1, BUB3, C1QTNF12, C2orf42, C3, C3orf52, C4BPB, C5AR1, C6orf15, CA3, CA7, CALCA, CALD1, CALM2, CAMK2B, CAMK2N2, CAMK4, CANX, CASP2, CASP3, CASP9, CAV2, CAVIN3, CBLB, CBX5, CCDC141, CCDC50, CCDC9, CCK, CCL1, CCL28, CCL3, CCNA2, CCND1, CCNE1, CCNL2, CCNT2, CCR2, CCSER2, CD151, CD200, CD24, CD36, CD40, CD44, CD48, CD53, CD59, CD74, CD81, CD86, CDC20, CDC45, CDC50A, CDC6, CDC7, CDCA3, CDK1, CDK19, CDK2, CDK2AP1, CDK4, CDK5RAP3, CDK6, CDK7, CDO1, CEBPB, CELF1, CENPL, CENPM, CENPO, CEP135, CEP85, CERS4, CES1, CFAP53, CFC1, CFD, CFH, CGREF1, CHAD, CHAF1A, CHERP, CHKA, CHM, CHODL, CHPT1, CHRNA7, CIAPIN1, CIDEB, CIT, CKS1B, CLASP2, CLC, CLDN1, CLDN7, CLEC5A, CLN6, CLPX, CLU, CLYBL, CNN3, COL11A1, COL14A1, COL15A1, COL16A1, COL1A1, COL1A2, COL6A2, COL6A3, COL8A1, COPB2, COQ3, CORO1A, COX5A, CPPED1, CRACR2B, CRADD, CREB1, CREBL2, CREBRF, CRYAB, CSDC2, CSE1L, CSF1, CSGALNACT2, CSTF1, CSTF2T, CSTPP1, CTCF, CTCFL, CTNNB1, CTNS, CTSF, CTSL, CTU2, CXCL1, CXCL12, CXCL2, CXCR1, CXCR4, CYB561D2, CYLC2, CYP11B1, CYP1A1, CYP24A1, CYP26B1, CYP26C1, CYP27A1, CYP2F1, CYP4F11, CYP4F3, CYREN, DAAM1, DACH1, DAP, DAPK1, DBNDD2, DBP, DCC, DCN, DDC, DDX10, DDX3X, DEFB119, DEK, DENND2B, DEPDC1, DFFA, DGKG, DHCR7, DHFR, DICER1, DIO2, DLG2, DMAC2L, DNAH2, DNAJB6, DNAJC12, DNER, DOCK1, DOCK9, DOK3, DPAGT1, DPM1, DRD2, DRD5, DSC2, DSE, DSP, DUOXA1, DUSP4, DUSP5, DUSP6, DUSP9, DYNC2LI1, DYNLL1, E2F1, E2F2, EBI3, ECHDC3, EDEM1, EDNRA, EED, EEF1A2, EEF1G, EGR1, EHHADH, EHMT2, EI24, EIF3C, EIF3L, EIF4E, EIF5A, ELAVL2, ELL, ELOB, EMC6, EMP1, ENAH, ENC1, ENDOG, ENO1, ENOSF1, ENTPD2, EPCAM, EPN3, ERGIC1, ERI2, ERMP1, ERP29, ESPN, ESR1, ETS2, ETV6, EVA1A, EVA1C, EVX2, EXOSC4, EXTL3, F13A1, F2R, F2RL1, F5, FAAH, FABP1, FABP3, FABP4, FADD, FAM124B, FAM186A, FAM199X, FANK1, FAP, FARP2, FARSB, FASN, FBN1, FBXL14, FBXL15, FBXO17, FBXO28, FBXO3, FBXW11, FCGRT, FDFT1, FEN1, FEZ2, FEZF2, FGF18, FGF3, FGFR3, FGL2, FH, FIRRM, FKBP2, FKBP4, FKBP8, FLAD1, FLCN, FLRT2, FLRT3, FLVCR1, FN1, FOXC1, FOXF2, FOXJ3, FOXM1, FOXN1, FOXS1, FRAT2, FRMD4A, FSTL1, FTL, FUCA1, FUS, FXYD2, FXYD6, FYTTD1, GABARAPL2, GABRB1, GAD1, GADD45B, GADD45G, GALNT18, GAS2L1, GATA2, GATA3, GATM, GBP2, GBP3, GCGR, GCLC, GCN1, GDF15, GDPD4, GEMIN2, GFAP, GFM1, GFPT1, GHITM, GINS1, GINS3, GJA1, GLI1, GLRB, GLRX2, GLRX3, GM2A, GMPPA, GMPR, GMPS, GNAI1, GNAI2, GNAI3, GNAS, GNB3, GNG10, GNG4, GNGT2, GNPTAB, GOLGA2, GOLGA6A, GPC1, GPC3, GPD1L, GPD2, GPNMB, GPR157, GPRASP1, GPRC5B, GPT, GPX1, GRAMD2A, GRB7, GREB1, GREM2, GRHL1, GRK6, GSN, GSTA1, GSTO2, GTF2H5, GTSE1, GTSF1, GULP1, GYPB, GZMA, H1-2, H3C10, H3C11, H3C14, H3C2, H3C7, H4C13, H4C3, HACE1, HACL2, HAT1, HAUS2, HBB, HCRTR1, HDAC5, HDAC9, HECTD1, HELLS, HERC3, HEY2, HGD, HIC1, HILPDA, HINT2, HLA-A, HLA-DQA1, HLA-DQB1, HLA-F, HMGCS2, HMMR, HNF4G, HNRNPA1, HNRNPA2B1, HNRNPC, HNRNPD, HNRNPL, HOXA2, HOXA9, HOXB2, HOXB7, HOXC11, HOXC5, HOXD9, HPCAL1, HS2ST1, HS3ST3A1, HSD17B1, HSD17B4, HSD17B7, HSD3B7, HSF1, HSPA4, HSPA6, HSPA9, HTR2B, HTR2C, HYLS1, ID4, IDO1, IDS, IER2, IER5, IFI16, IFI27, IFI35, IFI44, IFITM3, IFNA1, IFNA8, IFNAR2, IFNGR1, IFNW1, IGF1, IGFBP1, IGFBP3, IGFBP4, IGFBP5, IGFBP7, IKBKB, IKZF1, IKZF2, IL10RA, IL13RA1, IL17RD, IL1A, IL1R1, IL1RN, IL24, IL2RA, IL32, IL4, IL4R, IL6, ILF3, INCENP, INKA2, INTS6, INTS6L, INTS9, IQGAP1, IRAK3, IRF7, IRX3, ITGA1, ITGA2, ITGA6, ITGA7, ITGB5, ITGB8, ITGBL1, ITIH1, ITM2A, ITPRIP, JAG1, JAK1, JARID2, JMJD4, JUN, KBTBD6, KCNC4, KCND2, KCNN2, KDF1, KEL, KHSRP, KIAA0232, KIAA1217, KIF11, KIF15, KIF2C, KIR2DL3, KITLG, KLF4, KLHDC9, KLHL10, KLHL17, KLHL2, KLHL24, KLHL6, KPNA2, KPTN, KRAS, KRCC1, KRR1, KRT18, KRT31, KRT5, KRT7, L3MBTL1, LAMC2, LAMP3, LAPTM4B, LAPTM5, LAT2, LBP, LBR, LCN2, LDHA, LEF1, LGALS3, LGALS8, LIMS3, LIN7B, LKAAEAR1, LMNA, LMNTD2, LPAR2, LPAR4, LPCAT1, LRIG1, LRP4, LSM3, LSS, LTBP4, LUZP1, LXN, LY96, LYN, LYST, LYZL1, LZTR1, M6PR, MAB21L3, MACROD2, MAD1L1, MAGEA6, MAGOH, MAGT1, MAJIN, MAN1A2, MAOA, MAP1B, MAP2K2, MAP2K4, MAP3K7, MAP4, MAP4K2, MAP7, MAPK10, MAPK11, MAPK3, MAPK7, MARCKS, MAST4, MAX, MAZ, MBD4, MBTPS2, MCAM, MCL1, MCM10, MDM2, ME3, MED6, MEIOB, MEST, MET, METTL3, MFN1, MGAM, MGAT4A, MGAT5, MGAT5B, MGRN1, MGST1, MICB, MIMS2, MINPP1, MITF, MKI67, MKNK1, MKNK2, MLF1, MLLT10, MLLT6, MLST8, MMP10, MMP16, MMP19, MMP2, MOB1A, MOB3B, MORN5, MOSMO, MPHOSPH9, MPV17, MRPL41, MRPS27, MRPS5, MS4A1, MSANTD3, MSH3, MSH6, MSRB1, MSX2, MT3, MTARC2, MTMR9, MTSS1, MX2, MXD1, MXRA5, MYBBP1A, MYBL1, MYBL2, MYD88, MYEF2, MYH9, MYL9, MYO5B, N4BP3, NAAA, NACA, NACC2, NAGLU, NAMPT, NAT1, NAV2, NCOA1, NCOA4, NDUFA1, NDUFA13, NDUFA8, NDUFA9, NDUFB1, NDUFB7, NDUFB8, NDUFV2, NEDD4L, NEURL1, NEUROG3, NFATC2, NFIL3, NFRKB, NID1, NINJ1, NIPAL3, NIPBL, NKIRAS2, NKX2-2, NME1, NMT1, NNMT, NOD2, NOS1AP, NPSR1, NPTX2, NPY1R, NR1H3, NRCAM, NRP2, NRXN2, NSD2, NSMAF, NT5C1A, NT5DC2, NUDT21, NUMA1, NUP62, OAZ2, ODAM, OLFML3, OMA1, ONECUT1, OPRD1, OR1F1, OR2D2, OR4C11, OR56A4, ORAI2, ORAI3, OSBPL3, OSBPL5, OSER1, OVOL2, OXCT1, P2RX5, P4HTM, PABPC4, PAK1, PAK3, PAPOLA, PATJ, PAX6, PBK, PBX2, PCDH17, PCDHB12, PCDHGC4, PCF11, PCGF3, PCGF6, PCLAF, PCMT1, PCP4, PDCD4, PDE10A, PDE1B, PDE3A, PDE6A, PDE9A, PDLIM7, PDPK1, PDXK, PDZRN3, PELI1, PELO, PEX26, PEX6, PFDN5, PFN2, PGF, PGLS, PHC3, PHF21A, PHKB, PHTF2, PHYHD1, PIAS1, PICK1, PIEZO2, PIGZ, PIK3CA, PIK3CD, PIK3CG, PIK3R2, PIM3, PINK1, PIP5K1C, PLA2G12A, PLA2G2C, PLA2G2D, PLA2G2E, PLAT, PLCB4, PLCZ1, PLD2, PLD3, PLEC, PLEKHG3, PLEKHH3, PLEKHO2, PLGLB2, PLIN2, PLK2, PLK3, PLN, PLPBP, PLPPR5, PMAIP1, PMM1, PMP22, PNP, POFUT4, POLA2, POLD2, POLE2, POLR2I, POLR2L, POLR3H, POPDC3, PPIB, PPID, PPM1E, PPM1G, PPP1R15B, PPP2CA, PPP2R1B, PPP2R3A, PPP2R3C, PPP2R5C, PPP3CA, PPP3CB, PRAF2, PRC1, PRDX3, PRF1, PRIMA1, PRKAB2, PRKACG, PRKAR2B, PRKCA, PRKCB, PRKCD, PRKCG, PRKCH, PRKD3, PRM1, PRMT5, PRPF31, PRPS1, PRRC2C, PRRX2, PRUNE1, PSAP, PSMA4, PSMA8, PSMB3, PSMC2, PSMC4, PSMD10, PSMD12, PSMD13, PSMD4, PSMD7, PSME2, PSMG1, PSRC1, PTDSS2, PTEN, PTGDS, PTGER2, PTGFRN, PTGS2, PTH1R, PTP4A3, PTPN12, PTPRN, PTTG1, QPRT, QSER1, RAB14, RAB22A, RAB3A, RAB6A, RAB9A, RABGAP1L, RABGEF1, RAC1, RAI14, RANGAP1, RAP1GAP2, RAPGEF1, RAPGEF2, RAPSN, RARRES2, RASA4, RASGRF1, RASGRP1, RASSF10, RASSF3, RASSF8, RBMS3, RBP1, RBP4, RBPJ, RCOR3, RECK, RECQL4, REEP1, REST, RETREG3, REXO2, RFC3, RFC4, RFC5, RGS13, RGS16, RHAG, RHOBTB3, RHOC, RHOD, RIPK1, RIPK2, RIPOR1, RNASE2, RNF138, RNF41, RORA, RPA1, RPA2, RPL10A, RPL13, RPL13A, RPL18, RPL19, RPL29, RPL37A, RPL39, RPL6, RPL7, RPL8, RPL9, RPS12, RPS19, RPS2, RPS27A, RPS3A, RPS6, RPSA, RRAGD, RRAS2, RRS1, RSU1, RTN2, RUNDC3B, RUNX1, RUNX1T1, RUVBL2, RXRA, S100A1, SAP30, SARAF, SASH1, SAT1, SAT2, SBF2, SCAF11, SCAMP5, SCHIP1, SCN8A, SCNN1A, SCP2, SCPEP1, SCX, SDC1, SDC3, SDC4, SDF4, SDHC, SEC23B, SECISBP2, SEL1L3, SELENOK, SEMA3C, SEMA4C, SEMA6A, SEPHS1, SEPHS2, SERINC3, SERPINA3, SERPINC1, SERPINE1, SERPINF1, SERPING1, SERPINH1, SET, SETD2, SETD5, SF3A1, SF3B6, SFN, SFRP1, SFT2D1, SGCD, SGK2, SH3BP1, SH3BP5, SHANK2, SHC1, SHC2, SHISA2, SHOC1, SIAE, SIGMAR1, SIPA1L3, SIRPG, SIX3, SLA, SLA2, SLC12A2, SLC15A2, SLC16A7, SLC18A2, SLC19A2, SLC1A4, SLC22A17, SLC22A23, SLC22A5, SLC25A11, SLC25A12, SLC25A16, SLC25A19, SLC25A28, SLC25A38, SLC25A44, SLC26A2, SLC26A4, SLC2A4, SLC30A10, SLC35A2, SLC37A2, SLC38A2, SLC38A7, SLC39A1, SLC39A8, SLC47A1, SLC4A4, SLC52A2, SLC6A11, SLC6A20, SLC7A2, SLC8A2, SLC9A1, SLC9A9, SLCO3A1, SLIT2, SMARCA4, SMC1A, SMC1B, SMCR8, SMG6, SMNDC1, SMPDL3A, SMURF2, SNAI1, SNCA, SNRNP200, SNRPA1, SNRPB2, SNRPD3, SNRPE, SOCS1, SOCS2, SOD1, SOS1, SOX2, SOX4, SP6, SPAG4, SPAG6, SPATA2, SPC24, SPDEF, SPON1, SPON2, SRC, SRD5A1, SRGAP1, SRP54, SSR2, SSX2IP, ST3GAL5, STAB2, STAMBPL1, STAP1, STARD10, STAT4, STC2, STEAP1B, STK10, STK17B, STK26, STMN1, STOML1, STON2, STRN4, STX11, SULF1, SUPT16H, SUPT7L, SUSD6, SWAP70, SYN2, SYNGR3, SYT11, SYTL2, TAC1, TACC3, TAF13, TAF2, TAF6, TAF6L, TAF9, TARBP2, TARS1, TAX1BP3, TBX2, TCAF1, TCEAL1, TCN1, TCP11L1, TDP2, TEX35, TFDP1, TFEC, TFF3, TFPI, TFPI2, TGFB3, TGM2, THBS1, THOP1, TIAL1, TIGAR, TIMP2, TIMP3, TJP3, TLE1, TLE5, TLR2, TLR9, TM4SF1, TM9SF2, TMED9, TMEM131, TMEM131L, TMEM158, TMEM231, TMEM243, TMEM39A, TMEM43, TMEM45A, TMEM59, TMEM63A, TMEM67, TMEM97, TMPO, TMPRSS2, TMX4, TNF, TNFAIP2, TNFRSF12A, TNFRSF25, TNFSF4, TNIP1, TNNC2, TNNT2, TNPO1, TNRC6A, TNXB, TOMM40, TOP1, TOP2A, TOP3A, TPD52, TPP2, TPPP3, TPRKB, TRA2A, TRA2B, TRIM23, TRIM31, TRIM38, TRIP13, TRIR, TRMT11, TRMT13, TRPM8, TSC22D1, TSPAN31, TSPAN6, TSPAN8, TSPAN9, TTK, TTLL12, TTLL3, TUBGCP4, TWIST1, U2SURP, UBA52, UBA7, UBE2A, UBE2C, UBE2N, UBE2QL1, UBE2S, UBXN2A, UBXN8, UFSP2, UGT2B28, UGT2B7, UNG, UQCRB, USP1, USP12, USP2, USP25, USP34, UTY, VAPA, VARS1, VCAM1, VDAC1, VDR, VEGFA, VIM, VPS18, VRK1, WDFY1, WDR53, WEE1, WFDC2, WFS1, WIF1, WIPF1, WNT11, WNT2, WNT3A, WWC2, XDH, XKR6, YDJC, YES1, YKT6, YPEL5, YTHDF3, YWHAE, YWHAH, ZBP1, ZBTB14, ZBTB20, ZBTB34, ZFHX4, ZFP36, ZFP64, ZFP91, ZFR, ZG16, ZG16B, ZIC3, ZNF195, ZNF266, ZNF33B, ZNF426, ZNF540, ZNF599, ZNF610, ZNF638, ZNF649, ZNF721, ZNF787, ZNF84, ZPBP2, ZYX

Column: 1476-4598-12-70-S6.xlsx-c2_all_v3_1_symbols_7ARACNE_FAe-Unnamed_69
Genes (1369): AASS, ABCA1, ABCA2, ABCB6, ABCC3, ABCC4, ABCD2, ABCD3, ABCE1, ABCG1, ABI3BP, ABR, ABRACL, ABTB2, ABTB3, ACADL, ACADVL, ACE, ACKR1, ACOT9, ACP3, ACSL1, ACSL3, ACSS1, ACTC1, ACVR2A, ADAM28, ADAMTS15, ADAMTSL4, ADAT1, ADCY4, ADGRG6, ADISSP, ADK, ADRA2C, AEN, AGFG1, AGPAT2, AGR2, AGRN, AHSA1, AIF1L, AIFM1, AIMP2, AKAP13, AKAP8L, AKR1C1, AKTIP, ALAS1, ALB, ALDH1A3, ALDH1B1, ALDH3B2, ALDH7A1, ALOX15B, AMPD2, AMT, ANKH, ANKRD33B, ANKRD37, ANP32A, ANXA2R, ANXA4, AP1S1, AP1S2, AP1S3, AP3S1, APAF1, APEX1, APH1A, APLNR, APOA1, APOE, APOL6, APP, AR, ARF1, ARHGAP15, ARHGAP20, ARHGAP26, ARHGAP29, ARHGEF11, ARHGEF2, ARL6IP5, ARMC6, ARPC2, ARPP19, ARRB1, ASB7, ASF1A, ATF3, ATF4, ATM, ATP1A1, ATP1B3, ATP2A3, ATP2B2, ATP5F1A, ATP5F1C, ATP5MC2, ATP5ME, ATP5PF, ATP6V0C, ATP6V0D2, ATP7B, ATR, ATXN10, AURKA, AUTS2, AZI2, B2M, B3GNT8, B4GALT4, B9D1, BACH1, BAG5, BAIAP2, BCAR1, BCAS4, BCL10, BCL2L10, BCL6B, BCLAF3, BDNF, BICD1, BLM, BLNK, BLOC1S3, BOD1L1, BOK, BOP1, BRWD1, BSG, BTG1, BTK, BZW1, C1QTNF12, C1RL, C1orf226, C5orf34, CA12, CA4, CAD, CADPS2, CALD1, CALM3, CAMK2D, CAMK4, CAPN6, CAPNS1, CASK, CASP3, CASP6, CAT, CAV1, CCBE1, CCDC32, CCDC6, CCDC91, CCL20, CCL4, CCN4, CCNA2, CCNB1, CCND1, CCND2, CCND3, CCNG2, CCNH, CCP110, CCT3, CD14, CD164, CD2, CD27, CD40LG, CD44, CD68, CD99, CDC14A, CDC14B, CDC23, CDC34, CDC40, CDC42, CDC45, CDCA2, CDCA8, CDH1, CDH6, CDK1, CDK2, CEBPD, CELA3B, CELSR2, CENATAC, CENPN, CENPP, CENPU, CEP164, CEP76, CEP85, CERS6, CFHR2, CFP, CGNL1, CHEK1, CHMP4C, CHPT1, CIMAP3, CISH, CIZ1, CKB, CKMT2, CKS1B, CKS2, CLDN12, CLDN4, CLEC10A, CLEC7A, CMTM3, CMTR1, CNOT2, CNTNAP2, COL12A1, COL18A1, COL1A1, COL3A1, COL4A2, COL5A2, COL8A1, COLEC12, COLGALT1, COX16, COX5B, COX7A1, COX7A2, COX7B, CPEB2, CPEB4, CPS1, CPSF3, CPT2, CRABP1, CRAMP1, CREG1, CRELD2, CREM, CRIM1, CRIP2, CRTAP, CRYBA1, CRYZ, CSDE1, CSF1R, CSF3R, CSGALNACT1, CSGALNACT2, CSTF2T, CSTPP1, CTBP1, CTDSPL, CTHRC1, CTSA, CTSB, CTSC, CTSH, CWF19L1, CXCL11, CXCL12, CXCL16, CXCL2, CXCR4, CYB5R2, CYB5R5, CYP11B2, CYP27A1, CYP4X1, DACH2, DAO, DBI, DCK, DCLK1, DCN, DCTN2, DCX, DDAH1, DDI2, DDIT4, DDR1, DDX1, DDX18, DDX20, DDX39B, DDX42, DDX51, DEFA5, DEFB121, DENND4B, DENND5A, DENND5B, DEPDC7, DES, DESI1, DHCR24, DHRS2, DIRAS3, DKK2, DLG3, DLG4, DLG5, DLL1, DMC1, DMXL1, DNAAF10, DNAJB6, DNAJC6, DNER, DNTTIP2, DOCK4, DPH3, DPH6, DPT, DRAM1, DRD3, DRD4, DSC3, DUSP1, DUSP4, DUSP9, DVL3, DYNC2I2, DYNC2LI1, DYRK3, E2F1, E2F3, EARS2, EBF3, ECI2, EDN2, EDNRB, EEF1D, EEF2, EFNA1, EGFR, EGR1, EGR3, EHBP1, EID1, EID2, EIF1AX, EIF2AK3, EIF3A, EIF3D, EIF3G, EIF3K, EIF4E, EIF4G1, EIF4G2, ELAPOR1, ELF1, ELF3, ELK4, EML6, ENC1, ENO1, ENPP4, ENTR1, EPAS1, EPB41, EPB41L3, EPB41L5, EPHA4, EPRS1, ERAL1, ERBB2, ERCC6L, ERI1, ESM1, ESPL1, ESR1, ESRRA, ETV4, ETV5, EVI2A, EXO1, EXOSC9, EXT1, EYA1, EZH2, F13A1, F2R, F5, F7, FABP5, FADD, FADS2, FAM204A, FAM89B, FAP, FAS, FASN, FAT4, FAXDC2, FBP2, FCF1, FCMR, FEN1, FERMT2, FES, FFAR2, FGD6, FGF17, FGF4, FGFR1, FGL2, FHL1, FIBP, FIGNL1, FILIP1L, FKBP1A, FKBP4, FLII, FN1, FNBP1, FOLR1, FOS, FUT1, FZD7, G0S2, G6PC1, GABARAPL2, GABRA3, GABRB2, GAK, GAL, GAL3ST1, GALNS, GALNT8, GATA2, GATA6, GATM, GBA2, GBE1, GBF1, GBP1, GBP2, GBP4, GCA, GCH1, GCLM, GDE1, GDF10, GDF15, GDF3, GDI2, GDPD1, GDPD3, GID4, GINS3, GJA1, GJB2, GLB1, GLRB, GLS, GM2A, GNA14, GNAL, GNAS, GNB4, GNG10, GNG11, GNG12, GNG3, GNG5, GNLY, GNRH1, GOLT1B, GPC3, GPC4, GPC5, GPD1, GPR183, GPR37, GPSM2, GRB10, GRHL1, GRIA1, GRIA4, GRIK3, GSE1, GSTM1, GSTM2, GSTT1, GZMB, H2AC18, H2AC19, H2AX, H3C2, H3C8, H4C1, H4C14, H4C3, H4C8, HADH, HAL, HAMP, HAP1, HAS2, HAX1, HBEGF, HCN1, HCRTR2, HDAC1, HDAC4, HEBP1, HECW1, HELLS, HEPACAM2, HES2, HEXB, HGF, HIC2, HILPDA, HIP1, HIPK3, HJURP, HK2, HLA-A, HLA-C, HLA-E, HLA-F, HLA-G, HMGA1, HMX1, HNF4A, HNRNPA3, HNRNPM, HOXB3, HOXD3, HPD, HRK, HS3ST1, HS6ST1, HSD11B1, HSPA1A, HSPA1B, HSPA1L, HSPA2, HSPA5, HSPA9, HSPE1, HTATIP2, HTR2A, HUWE1, ICA1, ICA1L, ICAM1, ICAM4, ICOS, IDI1, IFI44, IFIT5, IFITM3, IFNA10, IFNG, IFNGR2, IFT20, IFT74, IGF2, IGF2BP2, IGFBP2, IGFBP5, IGFBP7, IGL, IK, IKBKG, IL12A, IL1R2, IL2RG, IL4R, IL5, IL6, IL6ST, IL7, ILK, IMPA1, IMPDH2, INF2, INPP5D, INSIG1, INSL4, IPO7, IPO8, IQGAP2, IRAG2, IRF1, IRS1, ISCU, ISG20, ISL2, ITGA1, ITGA11, ITGA6, ITGAV, ITM2B, ITPK1, ITPKC, ITPRID2, ITSN2, IVL, JADE1, JAG2, JAGN1, JAK1, JAM3, JPT1, JUND, KANK1, KCNAB3, KCNJ14, KCNMA1, KCNN3, KCNQ2, KCTD7, KDM5C, KDM6B, KDSR, KEAP1, KIF21B, KIF24, KIF2C, KIF4A, KIFC3, KLF11, KLF4, KLF6, KLHDC7A, KLHL40, KLK6, KLRC4, KMO, KNG1, KNTC1, KPNA5, KRABD1, KRAS, KRT18, KRT19, KRT78, KTN1, LAMA1, LAMA2, LAMB3, LAT2, LCP1, LDHB, LETM2, LGALS3, LHB, LHFPL6, LHX2, LILRA1, LMNA, LMNB1, LMO2, LMTK1, LMTK2, LONP1, LONRF2, LPCAT4, LPL, LRFN4, LRP8, LSM6, LTB, LUC7L2, LXN, LY6D, LY9, LY96, LYN, LYVE1, MAF, MAFB, MAGED2, MAN1A1, MAN1B1, MAP1B, MAP2K2, MAP2K3, MAP2K6, MAP3K8, MAPK1, MAPK11, MAPK8, MAPK8IP3, MARCHF6, MARK1, MASP2, MAST1, MCF2L, MCM2, MCM3, MCM5, MCM7, ME1, MED15, MED22, MEIS1, MEP1B, MERTK, MET, METTL14, METTL26, METTL5, MICAL1, MICAL2, MICOS10, MID1, MINK1, MKX, MLH3, MLLT10, MLLT11, MLXIPL, MMP1, MNS1, MOCOS, MOGS, MOS, MOSPD3, MPP1, MPP7, MRC2, MRPS25, MRPS28, MRPS31, MSH2, MSI2, MT1X, MTA1, MTCL1, MTDH, MTHFS, MTUS1, MTX2, MX1, MXI1, MYBL1, MYBL2, MYC, MYCN, MYH10, MYH8, MYL2, MYLK, MYLK2, MYO1E, MYOD1, MYOM1, NAA15, NAA50, NAB1, NANOS1, NAP1L1, NAV1, NBL1, NCF2, NCLN, NCOA1, NCOR1, NDN, NDUFA7, NDUFB8, NDUFC1, NDUFS3, NDUFS4, NECAB2, NECAP1, NECTIN4, NEDD9, NEK2, NEMF, NET1, NETO2, NFE2L2, NFIB, NFIC, NFIL3, NFKB1, NGF, NIBAN2, NID1, NISCH, NKTR, NKX6-2, NLE1, NLRP3, NMNAT2, NNMT, NOAZFP, NOL11, NPM1, NPRL3, NR4A1, NR4A2, NRSN1, NTS, NUBP1, NUDT21, NUDT4, NUP153, NUP214, NUP43, OAZ1, ODC1, OLA1, OLFM3, OPRK1, OPRL1, OR1D2, OR4C12, OR4S2, OR52W1, OR56A1, OTUD3, OTULIN, P2RY14, P3H2, P4HA2, PAAF1, PAFAH1B1, PAICS, PAPSS2, PARG, PARL, PARVA, PBXIP1, PCBP4, PCDH7, PCDH9, PCDHA4, PCLAF, PCNX4, PDCD10, PDCD5, PDE1B, PDE2A, PDE4B, PDGFRA, PDHA1, PDLIM7, PDS5B, PDZD2, PDZK1, PECAM1, PEG3, PEMT, PER1, PEX14, PF4, PF4V1, PGM1, PHACTR1, PHKG2, PHLDB2, PI4KB, PIAS4, PICK1, PIGK, PIK3CA, PIK3CD, PIK3CG, PIK3IP1, PIK3R1, PIK3R3, PIK3R4, PIM1, PIM3, PIR, PKIB, PKM, PKNOX1, PLA2G10, PLA2G12A, PLA2G12B, PLA2G2D, PLA2G4F, PLAC8, PLAT, PLCD1, PLCG1, PLCG2, PLD4, PLEKHA7, PLEKHG1, PLEKHO1, PLK1, PLPP3, PLXDC1, PML, PMS2, PNKD, POLA2, POLB, POLD1, POLD4, POLDIP2, POLE4, POLI, POLR2F, POLR2H, POLR2J, PPIA, PPIP5K2, PPM1A, PPP1CB, PPP2CA, PPP2R1A, PPP2R5A, PRAG1, PRC1, PRDX4, PRG3, PRG4, PRKAB1, PRKACB, PRKAR1A, PRKCA, PRKCB, PRKCD, PRKCE, PRKCG, PRKCQ, PROM1, PRPF19, PRPF4, PRR11, PRRG2, PSAPL1, PSIP1, PSMA5, PSMB10, PSMB2, PSMB4, PSMB9, PSMC3, PSMC4, PSMC5, PSMD11, PSMD12, PSMD13, PSMD14, PSMD5, PSMD8, PSME1, PSME2, PSME4, PTCH1, PTPA, PTPN1, PTPN4, PTPRD, PTPRJ, PTPRU, PTTG1, QKI, QPRT, QTRT2, RAB10, RAB11A, RAB11B, RAB13, RAB17, RAB34, RAB4A, RABL2B, RAC2, RACGAP1, RAD23B, RAD51, RAD51AP1, RAD54B, RAP1GDS1, RASAL2, RASSF2, RBP1, RBP4, RBPJ, RCAN1, RCN1, RDH13, RECK, REEP1, REG3A, RERGL, REV3L, RFESD, RFLNB, RFX5, RFX7, RGL1, RGS16, RHAG, RHO, RHOA, RHOQ, RIDA, RIPK2, RIT1, RMI1, RNASE1, RNASE4, RNF11, RNF121, RNF128, RNF130, RNF138, RNF19A, RNF213, RNF32, RNF34, RNF5, RNH1, RPA1, RPA2, RPF2, RPH3A, RPL10, RPL12, RPL15, RPL23, RPL31, RPL36A, RPL38, RPL41, RPL5, RPL7A, RPL9, RPP40, RPS27A, RPS28, RPS4X, RPS6KB1, RRM1, RRP8, RRS1, RSAD2, RSPH9, RTBDN, RXRA, RXRB, RYK, S100A12, S1PR3, SAA1, SAP30, SAT1, SAXO4, SBSPON, SC5D, SCAPER, SCD, SCEL, SCUBE2, SDC4, SDCBP, SDHB, SDHD, SDK2, SEC22A, SEC24A, SELENBP1, SELENOP, SEMA3C, SEMA3D, SEMA6A, SENP6, SEPTIN2, SERPINB2, SERPINE1, SERPINF1, SERTAD1, SET, SF3B4, SFRP5, SFXN1, SGK1, SH2D2A, SH3RF1, SHB, SHC1, SHROOM3, SIAH1, SIAH2, SIKE1, SIN3B, SIVA1, SLBP, SLC12A2, SLC16A1, SLC16A3, SLC1A3, SLC22A1, SLC25A13, SLC25A6, SLC2A1, SLC2A3, SLC30A3, SLC35C1, SLC39A6, SLC39A8, SLC3A2, SLC6A5, SLC7A1, SLC7A11, SLC7A4, SLC7A5, SLC8A1, SLC9A2, SLCO1A2, SLCO4A1, SLITRK4, SMAD5, SMARCA4, SMARCE1, SMC4, SMNDC1, SMTN, SNAI1, SNAP25, SNCAIP, SNRPD2, SNRPE, SNRPF, SNX21, SORD, SORL1, SORT1, SOWAHC, SOX4, SPDL1, SPEF2, SPI1, SPOUT1, SPRY1, SPRY2, SQLE, SQSTM1, SRGN, SRP9, SRSF3, SRSF7, SSH1, SSR2, SSR4, SST, SSU72, ST6GAL1, STAB2, STAC, STAG1, STAG2, STAMBP, STARD13, STAT3, STAT6, STK35, STK38L, STK4, STMN1, STMN4, STX6, SUFU, SUMO1, SUPT4H1, SUZ12, SYBU, SYK, SYNE1, SYT17, SYT3, TACSTD2, TAF9, TAGLN, TAOK1, TAP1, TAPBP, TARP, TAX1BP1, TBC1D1, TBC1D8, TBC1D9, TCF20, TCF4, TCIM, TCL1A, TCN1, TDRD5, TEAD4, TECR, TENT5A, TFAP2B, TFB1M, TFCP2, TFDP1, TFE3, TFR2, TFRC, TGFB2, TGFB3, TGFBI, TGFBR2, TGIF1, TGIF2, THBS1, THBS2, THRAP3, THUMPD1, TIMP1, TIMP3, TIPARP, TLCD4, TLE3, TLR2, TLX1, TM7SF3, TMCO6, TMED7, TMEM47, TMEM50B, TMEM62, TMLHE, TMPO, TMPRSS11B, TMT1A, TMX4, TNF, TNFAIP3, TNFAIP6, TNFAIP8, TNFRSF18, TNKS, TNNI3, TNNT2, TNP2, TOM1L2, TP53, TP53I3, TP53INP1, TPBG, TPD52L2, TPM1, TPM4, TRAF1, TRAF3IP3, TRAF6, TRAFD1, TRAM1, TRIB3, TRIM14, TRIM37, TRIM8, TRIP10, TRMT1, TROAP, TSC2, TSC22D1, TSC22D2, TSC22D3, TSC22D4, TSHR, TSPAN12, TSPAN2, TSPAN3, TSPYL5, TTC33, TTC9B, TTLL9, TUB, TUBA4A, TUBB1, TUBB8, TUFM, TUG1, TXNIP, TXNRD2, TYMS, TYRP1, UBB, UBC, UBE2D1, UBE2D4, UBE2J1, UBE2K, UBE2N, UBL3, UBN1, UBTF, UBXN4, UCHL5, UCK2, UCKL1, UCP2, UFL1, UGCG, UGGT1, UGT2B10, UGT2B4, UGT8, UMPS, USP13, USP21, USP25, USP34, USP5, USP53, VAMP3, VAPB, VDAC1, VDR, VHL, VLDLR, VPS72, VSTM2L, WASHC4, WBP4, WDR26, WDR5B, WNT2B, WNT3A, WNT5A, WSB2, WTAP, XBP1, XPA, XPNPEP3, XPO1, YES1, YME1L1, YPEL2, YWHAB, YWHAE, YWHAH, ZBED5, ZBTB11, ZBTB18, ZBTB25, ZBTB32, ZC3H12D, ZFP2, ZFP36L2, ZHX2, ZIK1, ZNF185, ZNF22, ZNF292, ZNF311, ZNF362, ZNF507, ZNF512B, ZNF544, ZNF546, ZNF600, ZNF611, ZNF644, ZNF750, ZNF92
